Paper: PMC9405274
Gene lists read by software from the paper's tables and supplementary files (Rummagene). Names were converted to human gene symbols, whatever the organism studied; row order is not kept.

Column: antioxidants-11-01504.nxml--Gene
Caption: and GLS2 in the mitochondria, can catalyze glutaminolysis [19]. Intriguingly, the knockdown of GLS2 (**Table 2**)  Genes and proteins identified in ferroptosisACSL4ACSF2ATP5G3AIFM2ATG5ATG7CSFBXL5GCLCGLS2GSSGPX4IREB2LPCAT3NCOA4PEBP1RPL8SLC7A11SAT1TTC35TfR1DMT1FPN1HepcIRPTP53
Genes (23): SLC40A1 CS AIFM2 GCLC FBXL5 GLS2 TP53 ATG5 LPCAT3 ATG7 NCOA4 ATP5MC3 IREB2 RPL8 SLC7A11 GSS ACSF2 WNT2 EMC2 GPX4 PEBP1 ACSL4 SAT1
